Paper: PMC8268925
Source: Rummagene, which extracts columns of genes from supplementary tables. Genes are given as human symbols even where the study used another organism, and not in the table's order.

Column: jitc-2021-002531supp004.xlsx-ST_2-Unnamed_5
Genes (58): ALK, AQP12A, AR, ATM, ATR, BCL2L2, BRAF, BRCA2, BRD3, CDK13, CDKN2A, CSMD3, DAXX, DOCK2, EGFR, EPHA3, EPHA5, ETV1, EXT1, FGFR1, FLT3, GATA2, GNAS, IDH2, IL6ST, IRS2, ITGA8, JAK2, JAK3, KMT2A, KMT2C, KRAS, MAP2K4, MBTPS2, MED12, MITF, MTOR, NF1, NOTCH2, NOTCH4, NTRK3, OR2T4, OR5L2, OTOA, PIK3CA, PIK3R2, PMS1, PTEN, RET, ROCK1, ROS1, SDK2, SH3PXD2A, SMARCA4, TNFSF11, TP53, TUBD1, TUBGCP5
